Paper: PMC7299312 (part 4 of 4)
Source: Rummagene, which extracts columns of genes from supplementary tables. Genes are given as human symbols even where the study used another organism, and not in the table's order.

Column: pgen.1008601.s016.xlsx-E2_P4_Pos_rho_Gain-Unnamed_2; pgen.1008601.s016.xlsx-E2_P4_Pos_rho_Gain-Unnamed_10
Genes (21): ARAP2 ARPP21 CACNA2D1 CCDC74A CTBP2 CYLC2 DSCAM ELK3 EML6 GAD1 GALNTL6 HFM1 IKBKG LPL OSBPL3 PCDH15 PPFIA2 SLC2A13 SLC44A4 ST7 ZNF275

Column: pgen.1008601.s016.xlsx-E2_P4_Pos_rho_Gain-Unnamed_4
Genes (15): ARAP2 ARPP21 CACNA2D1 CCDC74A CYLC2 DSCAM ELK3 EML6 GAD1 GALNTL6 HFM1 PPFIA2 SLC2A13 SLC44A4 ZNF275

Column: pgen.1008601.s016.xlsx-E2_P4_Pos_rho_Loss-Unnamed_2; pgen.1008601.s016.xlsx-E2_P4_Pos_rho_Loss-Unnamed_10
Genes (35): AFF3 ARHGEF7 ARL15 ATP8B4 CACNA1A CADPS CCDC85C CCNA1 COL6A6 CTIF DENND2A DNAJC21 DOCK4 FAM91A1 FMNL2 FTSJ1 IFT38 KLHL29 MAGI1 MED12L NCOR2 NRK POU2F2 PREPL PTK7 RAI1 RPTOR SCP2 SPATA17 TFAP2A TMCC3 TMEM131L VEPH1 VPS13D VWA8

Column: pgen.1008601.s009.xlsx-Endo_I_E2_Gain-Unnamed_4
Caption: Fig 2A and 2B, **S6**  Differentially methylated CpG sites in response to E2, P4, E2+P4 (vs. vehicle) in endometriosis stage I eSF, based on loss and gain of methylation.(XLSX)  Click here for additional data file
Genes (499): ABCA8 ABCB11 ABI3BP ABLIM3 ADAM2 ADAM28 ADAMTS12 ADAMTS6 ADAMTSL3 ADGRL3 ADIPOR2 ADPRM AFF1 AFG2A AGTPBP1 AK9 AKAP6 ALCAM ANGPT1 ANK2 ANKRD13B ANTXR2 ANXA1 ARHGAP18 ARID2 ARL15 ARMC3 ASAP1 ASCC3 ASPA ATF2 ATP10D ATP9B BASP1 BCORL1 BICC1 BMPR1A BRD10 BTAF1 BTNL2 C17orf67 C3AR1 C9 C9orf40 CACNA2D4 CAMTA1 CAPN14 CCDC125 CCDC198 CCDC88B CCDC90B CCSER1 CCSER2 CDC73 CDCA2 CDH12 CDH2 CDKN2AIP CEP128 CEP135 CEP350 CERS6 CFAP418 CFAP74 CFHR5 CHCHD2 CLEC3A CLEC9A CLYBL CNOT2 CNPY1 CNTN3 CNTN4 CNTNAP2 CNTRL COBL COL14A1 COL1A2 COL24A1 COL4A1 COL5A2 COL6A6 CRYGA CSMD1 CSMD2 CSN2 CST8 CT83 CTDSPL2 CUL2 CWC27 CYLC2 CYYR1 D2HGDH DARS1 DBT DCAF12L1 DCBLD2 DDOST DHX32 DKK2 DLG2 DLGAP2 DLK1 DNAH8 DNAJC1 DOCK3 DOCK4 DPP10 DPPA2 DPYD DUSP9 DYNAP DYNC1I2 EBF1 EFHC2 EFNA5 EGF EIF5B ELP2 EOGT EPB41L4A EPYC ERCC8 ETFBKMT EXOC4 FABP7 FAF1 FAM13A FAM169A FAM228A FARSB FAXC FBN3 FBXW10 FER FGF14 FH FHL2 FIGN FLOT1 FREM2 FRK FUBP1 GABRR3 GALNT17 GALNT3 GATA5 GCFC2 GJA1 GKN1 GLCCI1 GPC4 GPC6 GPR158 GPR160 GRB10 GRID2 GRM3 GSTP1 GTF2E2 GTF3C3 GUCY1A2 GUCY1B1 GZMB H1-8 HCRTR2 HDAC4 HDC HLA-DPA1 HNF4G HOXA5 HSD17B4 IFNA14 IGFL3 IL13RA2 IL18R1 IL1R1 IL1RAPL1 IL21 IL23R IL36A IL40 IMMP2L IMPACT ISCA1 JAKMIP1 JARID2 JAZF1 KATNAL2 KCND2 KERA KIAA0586 KIF2B KIF3A KLB KLF5 KLHL24 KPNA3 KRT6B KRT6C KRT71 KRTAP19-1 KRTAP20-1 KRTAP20-4 KRTAP21-1 KRTAP22-1 KRTAP24-1 L3MBTL4 LGR5 LHFPL6 LIN28B LINGO3 LIPF LIPH LMX1A LNX2 LOX LRBA LRFN5 LRP1B LRRC37B LRRC40 LUZP2 LYG2 LYPLAL1 LYSMD3 LYSMD4 LYST MAML2 MANBA MAP2K4 MAP7 MATCAP2 MECOM MED13L MEF2C MEX3A MEX3B MICU1 MIDN MINPP1 MKRN2 MLIP MMP26 MMRN1 MMUT MOBP MON2 MPP4 MPP7 MRPS27 MS4A4A MSTN MYH10 MYPN MYRIP MYT1L NAALADL2 NACA2 NADK2 NBN NCAPG2 NCOA2 NDUFA5 NDUFAF2 NEK10 NEK7 NEO1 NEXN NFE2L3 NFKBIZ NFXL1 NIT2 NKAIN2 NLK NMU NPHP3 NR1H4 NR2F1 NTM NUCB2 ODAM OIT3 OPHN1 OR10H3 OR10W1 OR10X1 OR13A1 OR14A16 OR14J1 OR1C1 OR1S2 OR2M3 OR2T1 OR4A15 OR4D2 OR4K17 OR51S1 OR5AS1 OR5H6 OR5I1 OR5K1 OR5W2 OR6C2 ORC2 OSTN OXR1 PABPC4L PAK2 PAQR8 PAWR PCDHB2 PCSK1 PDE3B PDE7A PDE7B PDGFRA PDS5B PDSS2 PDZD8 PFKFB1 PHEX PHYHIPL PIEZO2 PIK3C3 PKIB PLXDC2 PMCH PNLIP POLH POLK POLR3F POTEE PPFIA2 PPIP5K2 PPM1H PPP1R3E PRDM6 PRKD3 PRKG1 PRKG2 PROS1 PRPF39 PRRG4 PSMB4 PTPN4 PTPRZ1 RAB21 RAB4A RADX RANBP9 RAP2A RAPGEF2 RAVER2 RBM12B RBM20 RBM46 REEP3 RELL1 RETNLB RGS21 RGS7 RHOBTB2 RIMBP2 RNF144A RNF217 ROCK2 ROPN1B RPRD2 RPS6KB1 RPUSD2 RRH RSL24D1 RSPO2 RYR2 SBDS SCAF8 SCAND3 SCN9A SDC2 SDR16C5 SELENOT SEMA3C SENP1 SERPINI2 SERTAD2 SESN1 SGCZ SGK1 SH3RF1 SHISA9 SIAH3 SIM1 SLC12A2 SLC16A12 SLC16A4 SLC16A7 SLC16A9 SLC17A6 SLC22A2 SLC22A24 SLC25A31 SLC25A53 SLC2A13 SLC35F4 SLC38A9 SLC7A11 SLC9D1 SMURF2 SNTG1 SNTG2 SPATA1 SPATA16 SPATS2 SPINK14 SRBD1 SRGAP1 ST6GALNAC5 ST8SIA6 STK38L STMN2 STT3B STUM SUZ12 SYNPR TAB2 TAFA2 TANC2 TAS2R8 TASOR TASP1 TBC1D4 TEX15 TFPI2 TGDS THAP2 TM4SF4 TMEM116 TMEM132D TMEM168 TMEM182 TMEM232 TMEM233 TMPRSS11E TMPRSS12 TMTC1 TNKS TNP1 TOGARAM2 TOPAZ1 TRAM1L1 TRIM22 TRIM31 TRIM40 TRIM58 TSBP1 TSC22D2 TSPAN8 TWF1 TYRP1 UBE2E2 UBE2N UBE2V2 UBE3C UFM1 UGGT2 USP24 USP25 USP38 USP47 USP50 USP51 VCX2 VGLL1 VMP1 VTA1 VWA3B WBP11 WDR59 WHAMM WRN XKR6 XRRA1 YWHAQ ZCCHC2 ZDHHC17 ZFP41 ZFPM2 ZIC1 ZNF208 ZNF229 ZNF24 ZNF280C ZNF292 ZNF486 ZNF649 ZSCAN5B ZSCAN9

Column: pgen.1008601.s009.xlsx-Endo_I_E2_Loss-Unnamed_4
Genes (91): ACAA2 ACKR3 ADGRD1 AHR ALX1 ASXL2 BMP7 C1orf35 CC2D2B CDKL4 CENPT CEP41 CFTR CILP2 CNIH1 COG7 COX7B DAAM1 DCDC2 DIPK1A DIXDC1 DLX2 DND1 EFHC2 EPC2 EPHA7 ESF1 FANCF FEM1C FERD3L FMO1 FRMD4B GFOD1 GPSM3 GRM3 HLA-B HP1BP3 IQGAP3 KLHL35 KLHL8 LGR4 LHX1 LTBP2 LUZP4 MAK MAS1L MCCC2 MEF2C METTL16 METTL22 MKRN3 MMGT1 MTERF1 MYOM2 NAP1L2 NEGR1 NPY1R OR14C36 OR2G3 OXNAD1 PABPC4L PLXDC2 PPP3R1 RAPGEF2 RAVER2 RBM26 RETNLB RGS5 RHOQ RICTOR SH3TC2 SHROOM3 SLC25A2 SNU13 SORCS2 SUDS3 TBX15 TMEM165 TNRC6A TNXB TRIM40 TRPM1 TSHZ2 TSPAN5 TTC19 UFL1 USP6NL XPO4 ZC3H13 ZFPM2 ZNF90

Column: pgen.1008601.s009.xlsx-Endo_I_P4_Gain-Unnamed_4
Genes (87): ABLIM3 ACAP3 ACKR3 ARHGAP44 ARMCX1 B4GALT6 CABLES2 CBLB CCZ1B CELF5 CGAS CLDN17 CLDN25 CNGA1 CNOT7 CRB1 CYP1B1 DAB1 DCAF8L1 DIRAS3 DLK1 DPP4 DSCAM EHBP1L1 ETFBKMT FAM107B FARP1 FGF20 FOXN1 GATA6 GLI3 HHIP HOXD13 IFRD1 IRX5 KATNAL2 KCNA1 KCNT2 KCTD16 KIFC1 KRT71 LMO4 MEOX2 MKX MOBP MRPS18B MYH10 NAALAD2 NPR3 OBP2A OR14I1 OR2M3 PAGE2B PCCB PCDHB16 PCDHB3 PKHD1L1 PLA2G4A RAB30 RAB40A RADX RBM12B RBM20 RNGTT SCML2 SHISA6 SIGLEC5 SLC25A53 SLC9D1 SPDYE4 SULT1E1 TAB3 TECTB THNSL2 TIAM2 TM4SF19 TNXB TOMM20L TYK2 UNK VGLL3 VSTM5 WBP2NL WDR44 ZKSCAN7 ZNF350 ZNF827

Column: pgen.1008601.s009.xlsx-Endo_I_P4_Loss-Unnamed_4
Genes (104): ADGRB1 APOOL ARHGAP31 ARSL AUH BHLHE41 BRD3OS CDH11 CELF1 CERS6 CFAP107 CFAP299 CHL1 COLGALT1 COX7B CYP7A1 DCHS1 DEFA4 DIXDC1 DLAT EBF3 EIF5A2 ELK3 FAM50B FCRL3 FGB GABRA6 GPC6 GREB1 GRM3 GSTT1 GUCA1B HLA-DPA1 HLA-DRB5 IFI16 IGDCC4 IRAG2 KAT6B KHSRP KIF1B LATS1 LHFPL2 LNX1 LRCH4 LRIT2 MAGEB18 MAML3 MAPRE1 MCCC2 MOSPD1 MRPS31 MUC16 MYT1L NECAB2 NIPAL3 NKRF NOTCH4 NXN OCLN ODAD2 OLFML2B ONECUT1 OR2C3 OR2M3 OR2T1 OR4B1 OR6C74 OR8A1 OR8H3 PDZRN4 PPP4R2 PSMD11 RAB7A RAD21 RARS1 RASA3 REEP4 RGS14 RNF144A SAMD8 SAMTOR SDK1 SHANK3 SHROOM3 SLC16A4 SLC16A9 SLC9A3 SMAD3 SPMIP4 SYT7 SYT9 TAT TMEM100 TNIP1 TOLLIP TRABD TRIM31 TRIM40 TRIM60 TSC22D3 UGT2B7 USP6NL VMA21 WASF2

Column: pgen.1008601.s009.xlsx-Endo_I_E2_P4_Gain-Unnamed_4
Genes (144): ACTL9 ADAMTS5 ADARB2 AGBL4 AGPAT3 ALLC ANTKMT ARAP1 ARHGAP40 ARMCX1 B3GALT1 BTN3A2 BTNL2 C15orf61 CCDC175 CFAP47 CHD7 CLNK CNGB1 COBL CROCC CRYBA1 CSNK1G1 CSTF3 CT83 CYBB CYP26C1 DAB1 DCAF8L1 DEFB116 DLGAP2 DNAH8 EBF1 EIF5B EN2 ETV6 FAM171A2 FARP1 FAT2 FBN3 FOXG1 FREM2 FSIP1 GCNT2 GJA3 GLUD2 GLYAT GNG7 GPR151 GREB1 GUCY2C H1-8 H2BC12 H4C13 HAUS3 HIVEP2 HLA-DRB1 HOXD13 HTRA3 IL36A INTS3 IQGAP2 IRGM KIFC1 KRTAP27-1 LMX1A LOXHD1 LRBA LYSMD3 MACROD1 MAGI2 METAP2 MRGPRD MYO1F NAALAD2 NOB1 NOS1 OPLAH OR14I1 OR14J1 OR51A2 OR6F1 OSBP2 PANX3 PCDH17 PCDHB16 PCNX1 PCNX4 PFDN2 PHOX2B PHYHIPL PLCG2 PLEKHA7 POM121L12 PPFIBP2 PPP4R3A PRIM2 RAP2A RBM20 RBMXL2 RETNLB RNASE10 RNF141 ROBO1 RPS6KA2 RPS9 SCNN1G SERTM1 SLC17A1 SLC9D1 SLIT3 SLITRK5 SNTB1 SNX2 SPATA31E1 SSR3 SULT6B1 SVOPL TBX4 TEX26 TGFBR3 THSD7B TIMMDC1 TLL2 TMEM132B TMEM161B TMEM233 TMEM263 TNXB TRAT1 UBE2N UNC13C UNC5D USP29 UTRN VWA3B WDR59 XAGE5 ZDHHC11 ZNF510 ZNF543 ZNF649 ZNF716 ZNF827

Column: pgen.1008601.s009.xlsx-Endo_I_E2_P4_Loss-Unnamed_4
Genes (191): A1BG ABCF3 ACTG2 ACYP2 ADGRB1 AKR1B1 ALOX5 ANKRD11 ANKRD23 AOAH AP2A2 AP4E1 AREL1 ARHGAP12 ARHGAP15 ARHGAP31 ATF6 ATL1 ATP9B BASP1 BCAS1 BCL2 BFSP2 BIRC2 BNIP5 BTNL3 C1QL3 CCNB2 CDH6 CDKL2 CENPF CFAP107 CHD5 CHL1 CHP2 CLASP2 CNTNAP5 COL1A2 COQ2 CPEB4 CPLANE1 CYP2F1 DCAF12L2 DEFB134 DIXDC1 DOP1A DPY19L1 DSEL DYNLT3 EFCAB8 EIF4A2 ELFN2 EYS FAM110D FAM174A FBN1 FBXL18 FBXL2 FIGN FRAS1 GIN1 GLI3 GLIS1 GLT1D1 GNAL GPR143 GPR153 GPR176 GPR65 GPSM3 GRID1 GRID2 HERC2 HHLA2 HLA-DPB1 HS3ST1 HS6ST1 ICA1L IFI44L IL20RA INTS6L IQGAP3 ITGA8 ITGB5 ITGBL1 ITLN2 KAT7 KCTD9 KDM4B KIF26B KLHDC8A LCN12 LGR4 LIME1 LPIN1 LRRC8C LTBP2 LYRM7 MAEL MAK MBNL3 MCCC2 MED13L MMGT1 MOSPD2 MTM1 MYH8 NAA11 NAT1 NFIB NHS NLK NMS NOTCH4 NPY1R NTM NUBP1 OPRPN OR2L13 OR5L2 OR6C74 OR8A1 OSBPL6 OXTR PACSIN3 PCNX2 PDE3B PDE7A PDZRN4 PGA5 PIGK PLD6 PNLDC1 PPIP5K2 PPM1H PRDM6 PRMT8 PTBP2 PTPN4 PTPRG RAG1 RARS1 RBFOX3 RBM26 RGS7 RHAG RHOQ RPS6KA2 RRN3 RTKN2 RXFP1 SHANK1 SHANK2 SHANK3 SHROOM3 SIM1 SLC24A5 SLC44A1 SLC9C2 SRBD1 SRSF8 STARD7 SYCP1 SYNPR TAT TBX15 TFAP2D TGIF2LX THSD4 TMEM175 TNC TNN TRIM26 TRIM29 TRIO TSC22D2 UQCRQ VN1R4 VPS52 WSB2 XKR6 YAF2 ZC3H13 ZDHHC6 ZFC3H1 ZNF253 ZNF275 ZNF347 ZNF442 ZNF449 ZNF609

Column: pgen.1008601.s012.xlsx-Endo_IV__E2_vs_Veh-Unnamed_1; pgen.1008601.s012.xlsx-Endo_IV__E2_vs_Veh-Unnamed_13
Caption: Table 3, S8 and **S9**  Differentially expressed genes in hormone treatments (E2, P4, E2+P4) vs. vehicle in eSF from stage IV disease (Endo IV).(XLSX)  Click here for additional data file
Genes (105): ACER3 ACKR4 ACSL1 ADAMTS19 ADAMTS9 AFAP1L2 AFF3 AR ASCC3 ASPN ATP2B1 BMERB1 BMP2 CALB2 CCL2 CDH4 CENPK CENPN CPXM1 CXCL12 DKK1 DUSP6 EDNRA EEIG1 F2RL2 FLT1 FMN1 FMO2 FRY GBP4 GREB1 GREB1L GUCY1A2 GUCY1B1 HOXD10 HTR1D IGF1 IGFBP5 IL17RB IL1R1 IL6 INPP4B ISOC1 ITGBL1 JMY KCNH1 KLF4 KRT19 LAMA3 LCP1 LIN7A LMO7 LONRF2 LOXL4 LRRC17 MAF MBNL2 MEST MGP MITF MRGPRF MX1 MYLIP NAV3 NCAM1 NEFM NRG1 NUAK1 OSBPL3 OSR2 PAPSS2 PGR PRICKLE2 PRLR PTN PXK RAB31 RASSF2 RGMB RGS4 RGS5 S100A10 SDK1 SELENOP SEMA6A SERPINE1 SERTAD4 SLC14A1 SLC20A1 SLC35F6 SLC40A1 SNCA SNCAIP SPARCL1 ST6GALNAC2 TFRC TGFB2 TMEM120B TMOD1 TNFSF18 TNFSF4 TSKU TYMS UBE2C ZNF704

Column: pgen.1008601.s012.xlsx-Endo_IV__P4_vs_veh-Unnamed_1; pgen.1008601.s012.xlsx-Endo_IV__P4_vs_veh-Unnamed_13
Caption: Table 3, S8 and **S9**  Differentially expressed genes in hormone treatments (E2, P4, E2+P4) vs. vehicle in eSF from stage IV disease (Endo IV).(XLSX)  Click here for additional data file
Genes (17): ABI3BP ADAMTS1 APOD CFH CRISPLD2 DEPP1 FKBP5 FMO2 HMGCS1 IGF1 IL1R1 MGP OTULINL PRLR SPARCL1 TAFA2 TLR4

Column: pgen.1008601.s012.xlsx-Endo_IV__E2_P4_vs_Veh-Unnamed_1; pgen.1008601.s012.xlsx-Endo_IV__E2_P4_vs_Veh-Unnamed_14
Caption: Table 3, S8 and **S9**  Differentially expressed genes in hormone treatments (E2, P4, E2+P4) vs. vehicle in eSF from stage IV disease (Endo IV).(XLSX)  Click here for additional data file
Genes (420): ABCA9 ABCC9 ABHD5 ABI3BP ABLIM1 ABLIM3 ACER3 ACKR4 ACSL1 ADAMTS1 ADAMTS2 ADAMTS5 ADRA2C AHNAK2 AJUBA AKAP13 ALDH1B1 ALOX5AP ANTXR2 APCDD1 APOD ARHGAP18 ARHGAP20 ARHGAP28 ARHGAP29 ARHGAP42 ARRDC4 ARSB ASAH1 ASPN ATP2B1 ATP2B4 ATP8B1 AVPR1A B3GNT5 B4GALT5 BASP1 BMAL1 BTBD3 BTN3A3 C1QTNF6 C1QTNF7 C1orf21 CACNB2 CADPS2 CALB2 CASP1 CCBE1 CCDC102B CCDC14 CCL2 CCN2 CCND1 CD109 CD151 CD200 CDKL1 CEBPD CENPK CEP126 CERS6 CFAP44 CFH CHCHD7 CHODL CHPT1 CHST7 CHSY3 CNTN3 CORIN CPA4 CPM CPXM1 CRISPLD2 CRYAB CSRNP3 CTSB CTSL CUL4B CXCR4 DACH1 DAPK1 DENND2A DEPP1 DERL1 DISP1 DKK1 DLC1 DMAC2L DNMBP DOCK9 DPP4 DPT DSEL DUSP3 DUSP6 ECM2 EDN1 EDNRA EEIG1 EFEMP1 EFHD1 ELMO1 EMILIN2 EMP2 EMP3 ENC1 ENDOD1 ENOX2 ENPP1 EPS8 ETS2 ETV1 ETV4 ETV5 EVA1C F10 F2RL2 FBLN1 FBLN2 FBXO32 FERMT2 FHOD3 FIGN FJX1 FKBP5 FOSL2 FOXO1 FRMD4A FRMD6 FRY FST FZD7 GAB2 GALNT15 GALNT5 GBP2 GBP4 GDF15 GHR GLT8D2 GLUL GPR39 GPRC5B GPX3 GREB1 GREM1 GRIA1 GRN GSR HAND2 HIPK3 HMCN1 HOMER1 HS3ST3B1 HSD17B11 HSPA2 HTR1D ID4 IER3 IFNGR1 IGF1 IGF1R IGFBP1 IGFBP3 IGFBP5 IGSF10 IL1R1 IL6 IMPA2 INPP5A INSR IQCK IRS2 ITGA3 ITGB1BP1 ITGBL1 ITPR1 JAK2 JAM3 KALRN KCNA3 KCNH1 KCNK6 KIAA1217 KLF4 KLF6 KRT18 KRT19 KRT8 LAMA2 LAMA3 LAMB1 LCP1 LHFPL6 LIMA1 LIMCH1 LIN7A LIPA LMCD1 LMO7 LONRF1 LOXL4 LPAR1 LPL LRIG1 LRPAP1 LRRC17 LTBP2 LY75-CD302 LYPD1 MAF MAOB MAP1B MAP3K4 MAP3K5 MAP3K7CL MBNL2 MCC MCM7 MCTP1 MCUR1 MDFIC MEDAG MEST MFGE8 MFSD6 MGAT5 MGP MGST1 MITF MME MMP16 MOB3B MOXD1 MSI2 MTR MXRA5 MYADM MYLIP MYO1B MYOCD NAV3 NCAM2 NCKAP5 NFE2L1 NFIL3 NID1 NIPAL2 NLGN4X NPC1 NQO1 NR1D1 NRG1 NUAK1 OLFML2B ORMDL2 OSGIN2 OSR2 PAPPA PCBP3 PDE10A PDE7B PDPN PELI1 PEMT PGM2L1 PGR PGRMC1 PID1 PIK3R1 PIK3R3 PLCB1 PLCH1 PLCL1 PLD1 PLEKHG1 PLIN2 PLK2 PLPP3 PLXNC1 PMP22 POLR1F PPP1R14A PPP1R3B PPP1R3C PRDX4 PRICKLE1 PRICKLE2 PRKAB2 PRLR PRUNE2 PRXL2A PTCHD4 PTGER2 PTN PTPRK PWWP3B PXK PXYLP1 PYROXD2 RAB31 RAI14 RAP1B RAP2A RARRES2 RASAL2 RASGRF2 RASL11A RASSF2 RBP1 RCAN2 RETREG1 RGMB RGS4 RGS5 RGS9 RHOB RHOU RNF144A RNF182 RNF19A ROBO2 ROR2 RORB RPS6KA2 RSPO1 SAMHD1 SAT1 SATB1 SDC2 SDK1 SELENOP SEMA6A SERPINF1 SERTAD4 SESTD1 SFMBT2 SFRP1 SGIP1 SH3PXD2B SIPA1L1 SLC12A2 SLC14A1 SLC20A1 SLC29A1 SLC35F6 SLC40A1 SLC66A3 SLC7A11 SLC7A8 SMAD3 SMURF2 SNCA SORBS1 SOX6 SPARCL1 SPSB1 SPTSSA SRD5A3 SRPX ST6GALNAC2 STARD13 STARD5 STC1 STMN2 STRA6 SULF1 SULF2 SYT1 SYTL4 SYTL5 TCF4 TENM4 TENT5C TFAP2A TGFBI TGFBR2 TGFBR3 THBD THSD7A TIMP3 TLR4 TMEM130 TMEM14A TMEM37 TMEM64 TMOD1 TNFRSF19 TNFSF15 TNFSF18 TNFSF4 TPST1 TRIB2 TRIM22 TRPC4 TSC22D3 TSKU TSPYL2 TWIST1 TXNIP TYMS UBASH3B UBE2C UGCG UGP2 ULK4 UST VEGFA VGLL3 WEE1 WT1 XYLT1 YBX3 ZBTB16 ZDHHC7 ZMAT3 ZNF438 ZNF483 ZNF711

Column: pgen.1008601.s014.xlsx-E2__negative_rho_gain-Unnamed_2; pgen.1008601.s014.xlsx-E2__negative_rho_gain-Unnamed_10
Caption: **S11**  Association of differentially methylated (DM) loci with differentially expressed (DE) genes in normal eSF (NUP) for all hormone treatments (E2, P4, E2+P4) vs. vehicle, based on positive or negative association (positive/negative rho) and gain and loss of methylation (gain, loss).(XLSX)  Click here for additional data file
Genes (119): ABCA12 ACSM3 ADAMTS12 ASB1 ATP11A BMPR1A BRAF C8orf34 CACNA1E CALML4 CHD5 CIAPIN1 CIART CMSS1 CMTR2 CNKSR2 CNTNAP2 COL25A1 COL4A5 COL4A6 CPLX2 DMD ENTPD4 ESPNL ETV1 FAM13A FAM24A FCGR2A GABRB3 GPC5 GPSM2 GRIK2 GRIP2 HDAC4 HDX HTR2C HTT ICE2 IGSF11 IL36B INO80D IZUMO2 KCNAB1 KLHDC7A KLHL14 KRT222 LIMA1 MAGI2 MMP28 MS4A12 MS4A4A MS4A6A NOS2 NPY2R NRK NRP1 NTRK3 OCA2 OCLN OR2L13 PABIR3 PAGE5 PCDH15 PCDHB5 PCDHGA1 PCDHGA2 PCDHGB3 POLR1H PPP1R10 PPP4R4 PRKAA1 PTGS2 PTPRC PUM3 RAP1GAP2 RBM26 RCBTB2 RGS6 RIOX2 RPS6KA2 RUNX2 RYR2 SCAND3 SDHB SFI1 SGCD SHISA6 SHROOM3 SLC20A1 SLC44A5 SLC9A2 SNRPN SOBP SORBS2 SRGAP1 STXBP5L SULF1 SUPT3H SVOPL TANC1 TENM2 TEX14 TMEM230 TMEM71 TMTC3 TPD52L1 TRIM40 TRIM63 TRPC3 TRPM4 TTF2 UBE3D UBN2 USP38 UXS1 VEPH1 XPR1 ZBTB20 ZNF350

Column: pgen.1008601.s014.xlsx-E2_negative_rho_Loss-Unnamed_2; pgen.1008601.s014.xlsx-E2_negative_rho_Loss-Unnamed_10
Genes (189): ABCB1 ADAM28 AGBL2 AGMO AHRR AKAP13 ANK2 ARPP21 ASB2 ASB8 ASPA ASPN BCAS3 BCAT1 CACNA2D1 CADM1 CADM2 CD96 CDC42BPB CDH26 CEP128 CHMP7 CLCN3 CLOCK COL5A2 CPLANE1 CREBBP CSMD1 CUL4A CYP27C1 DAOA DCLK1 DEAF1 DLGAP2 DLK1 DMD DNAH8 DNM3 DSE DST DYNC1I1 ELF1 ERCC8 ESRRG EXOC4 FAM13B FAM184A FANCI FANK1 FBXO22 FBXO38 FERMT1 FNDC3B FNIP2 FRMD5 GABRA6 GAPVD1 GASK1B GFOD1 GK5 GKN1 GLS2 GNB5 GOLGA4 GPM6A GRIA4 GTPBP4 GUCY2C HAUS6 HERC4 HSD17B7 IBTK IFT54 IGSF11 IL33R INTU IQCH ITPR2 JAK1 KALRN KIAA1217 KIZ KTN1 LETMD1 LONP2 LUZP2 LYST LZIC LZTFL1 MACF1 MACROD2 MAN1A2 MAN2A1 MAP3K5 MAP7 MAPK10 MBNL1 MED12L MED13L MICU2 MID2 MOG MROH8 MYO5C NAA15 NBEA NOX3 NRG1 NXF3 PARP15 PCCA PDE11A PI15 PPP2R2B PRDM2 PRKD3 PRKDC PRPF39 PRPF40A PSMD6 PTPRC PTPRR RAD54B RAP1GDS1 RASSF8 RBFOX1 RBMS1 RFC1 ROCK1 RPA3 RSL24D1 RTKN2 RTN4 SCAF8 SCML2 SEC24D SEC31A SERPINB7 SLC17A3 SLC17A4 SLC22A23 SLC30A9 SLC35A3 SLC35D1 SLC39A6 SLC8A1 SLC9C1 SNCAIP SNX2 SPAG16 SPPL3 SRPK2 STK3 STK39 STT3B STX2 SYNCRIP SYNE1 SYT14 TANGO6 TDRD5 TMTC1 TPH2 TSBP1 TTC39B TTLL7 UBE2B UBE2D3 UBE3C UBR5 USP25 USP33 USP45 USP47 VAV3 VPS4B VWA3B WDPCP WDR72 WWC3 XIRP2 ZBTB11 ZEB1 ZGRF1 ZMYND11 ZNF236 ZNF385B ZNF451 ZW10

Column: pgen.1008601.s014.xlsx-E2_negative_rho_Loss-Unnamed_4
Genes (111): AGBL2 AGMO AHRR ARPP21 ASB2 ASB8 CACNA2D1 CDC42BPB CDH26 CEP128 CHMP7 CLOCK COL5A2 CPLANE1 CSMD1 CYP27C1 DEAF1 DLGAP2 DLK1 DNAH8 ELF1 ERCC8 FANK1 FERMT1 FNIP2 FRMD5 GABRA6 GAPVD1 GFOD1 GK5 GKN1 GLS2 GOLGA4 GTPBP4 GUCY2C HAUS6 HSD17B7 IBTK INTU IQCH ITPR2 JAK1 KALRN KIAA1217 LONP2 LUZP2 LZIC LZTFL1 MACF1 MAN1A2 MAN2A1 MAP3K5 MAP7 MED13L MICU2 NAA15 NBEA NOX3 NXF3 PDE11A PI15 PRKD3 PRPF40A PSMD6 RAD54B RASSF8 RFC1 ROCK1 RPA3 RSL24D1 RTKN2 SCAF8 SCML2 SEC24D SERPINB7 SLC17A4 SLC30A9 SLC35A3 SLC35D1 SLC39A6 SLC9C1 SNCAIP SNX2 SPAG16 SPPL3 SRPK2 STK3 STK39 STT3B TANGO6 TDRD5 TMTC1 TPH2 TSBP1 TTLL7 UBE2B UBE3C UBR5 USP25 USP45 USP47 VAV3 VPS4B VWA3B WDPCP WDR72 WWC3 ZBTB11 ZGRF1 ZNF236 ZW10

Column: pgen.1008601.s014.xlsx-E2_positive_rho_Gain-Unnamed_2; pgen.1008601.s014.xlsx-E2_positive_rho_Gain-Unnamed_10
Genes (80): ABCA12 ABCB4 ADGRD1 ANKS1B ARHGAP10 ASB1 ATP11A BCL11A BEND6 CACNA1E CACNA2D3 CASZ1 CEP290 CNKSR2 COL23A1 COL4A6 CUL1 DMD DNAJC27 EIF5A2 EPHA6 EPS15 FANK1 FCRL3 GAB3 GPSM2 GRIK2 HDAC4 HNRNPA2B1 HTT ITPR2 ITPRID1 JAK1 KCNAB1 KNL1 KRT222 MAGI2 MBNL2 MCTS1 MLKL MMP28 MYRIP NFIC NR2C2 PCDHA2 PCDHA6 PGRMC2 PLCE1 PON1 PRDM10 PTPRC PTPRR RAP1GAP2 REC114 RGS6 RNF38 RTRAF RYR2 SFI1 SH2D1A SHISA6 SLC1A6 SLC35C1 SLC44A5 SNED1 SNTG2 SNX6 SPACA1 SPOCK3 SRPX SRSF8 SSR3 STXBP5L TEX14 TMEM230 TMEM45A TPCN2 TXK VIRMA ZNF385B

Column: pgen.1008601.s014.xlsx-E2_positive_rho_Gain-Unnamed_4
Genes (41): ADGRD1 ARHGAP10 ASB1 BEND6 CACNA1E CACNA2D3 COL23A1 CUL1 DNAJC27 EIF5A2 EPHA6 EPS15 FANK1 FCRL3 GPSM2 HDAC4 HTT ITPR2 ITPRID1 JAK1 KRT222 MMP28 MYRIP NR2C2 PGRMC2 PON1 REC114 RGS6 RTRAF RYR2 SHISA6 SLC1A6 SNED1 SNTG2 SPACA1 SSR3 STXBP5L TMEM45A TPCN2 TXK ZNF385B

Column: pgen.1008601.s014.xlsx-E2_positive_rho_Loss-Unnamed_2; pgen.1008601.s014.xlsx-E2_positive_rho_Loss-Unnamed_10
Genes (201): ABCB1 ABI3BP ADAM28 ADAMTS12 ADCY2 AGBL2 AGTPBP1 AHRR AKAP13 ALB ARB2A ARHGAP10 ARHGAP15 ARHGAP24 ATIC ATP1A1 BTBD3 BUB3 C2CD5 C7 C8orf34 CA3 CADM1 CALD1 CARMIL1 CASP1 CCDC102B CCNH CCNYL1 CEP128 CHMP7 CLHC1 COA5 COL14A1 COL25A1 CPNE4 CPSF2 CXCL3 DCBLD2 DMD DNAH8 DSPP EFNB2 ELAPOR2 ELF2 EMSY EP300 EPB41L5 EPHA3 EPM2A ERP44 ETV1 EXOC4 F2RL2 FAM168A FAM47B FAN1 FANCI FBXO38 FCHO2 FIGN FLT1 FNDC3A FOXP2 FRAS1 GALK2 GLCCI1 GNAS GOLGA4 GPR176 GZMA HELQ HNRNPD HS6ST3 ICA1L IGSF11 IL7 IQGAP2 KALRN KCNMB2 KDM5A KITLG KRAS LAMA2 LIPF LIPJ LRCH3 LRP1B LRRK2 LRRN1 LSM3 LUZP2 MACROD2 MAGED1 MAN1A2 MANBA MAP2 MAP2K2 MAP7 MATN2 MBD1 MECOM MGAM MICU2 MIER1 MIGA1 MMP16 MYO5C MYT1L NBEA NCOA2 NFIA NHLRC2 NLGN1 NOX3 NT5DC1 NTN4 NXF3 OR1C1 OR5V1 PABIR3 PATJ PCDH15 PCDH9 PCDHGA2 PCMTD2 PER3 PICALM PIK3C2A PIK3C3 PKD1L1 PLEKHA5 PPP2R2B PRKCA PRPF40A PRTFDC1 PRTG PTPDC1 PTPN4 PTPRC PTPRG PTPRK PTPRR RANBP2 RCOR1 REPS2 REV3L RGS21 RGS5 RGS7 RHOBTB3 RLF RMDN2 RTL8A SCAND3 SEMG1 SH3RF1 SHC2 SLC17A4 SLC22A23 SLC30A9 SLC9B1 SMARCA5 SNX14 SNX2 SPPL3 SRBD1 SRPK2 SRPRB SSX2IP SV2C SYNE1 TAS2R7 TBC1D9 THAP2 THRB TMEM171 TMEM182 TMEM212 TMTC1 TP73 TPK1 TRIM24 TRIM59 TTC17 TUBA1B TUBGCP3 UBR1 USH2A USP8 UTRN VGLL4 WDR44 YTHDC1 ZBTB20 ZC3HC1 ZNF302 ZNF385B ZNF608 ZNF675 ZNF716

Column: pgen.1008601.s014.xlsx-E2_positive_rho_Loss-Unnamed_4
Genes (125): ABI3BP ADAMTS12 ADCY2 AGBL2 AGTPBP1 AHRR ALB ARHGAP10 ARHGAP15 ATIC C2CD5 C7 C8orf34 CA3 CARMIL1 CCNH CEP128 CHMP7 COA5 COL14A1 CPNE4 CPSF2 CXCL3 DCBLD2 DNAH8 DSPP EFNB2 ELF2 EMSY EP300 EPB41L5 ERP44 FAM168A FAM47B FIGN FNDC3A FRAS1 GLCCI1 GOLGA4 GPR176 GZMA HELQ HS6ST3 IL7 KALRN LIPF LIPJ LRCH3 LRP1B LRRK2 LRRN1 LSM3 LUZP2 MAGED1 MAN1A2 MANBA MAP2 MAP2K2 MAP7 MECOM MGAM MICU2 MIGA1 MYT1L NBEA NCOA2 NHLRC2 NLGN1 NOX3 NT5DC1 NTN4 NXF3 OR1C1 OR5V1 PATJ PER3 PIK3C2A PIK3C3 PKD1L1 PRKCA PRPF40A PRTFDC1 PRTG PTPN4 PTPRG RANBP2 RCOR1 REV3L RGS21 RGS5 RGS7 RHOBTB3 RLF RMDN2 SCAND3 SEMG1 SH3RF1 SHC2 SLC17A4 SLC30A9 SMARCA5 SNX2 SPPL3 SRBD1 SRPK2 SRPRB SV2C TAS2R7 TBC1D9 THAP2 TMEM182 TMEM212 TMTC1 TP73 TRIM59 TTC17 TUBA1B TUBGCP3 UBR1 USH2A UTRN ZC3HC1 ZNF608 ZNF675 ZNF716

Column: pgen.1008601.s014.xlsx-P4_Pos_rho_Gain-Unnamed_2; pgen.1008601.s014.xlsx-P4_Pos_rho_Gain-Unnamed_10
Genes (46): ABCC12 ADARB2 ARFGEF3 ARHGEF10 ARHGEF12 CACNB4 CDH18 CTTN DCPS DNAH9 DNHD1 DPP10 EFCAB13 ENDOU FGD1 FNDC3B FSHR GUCY2F IFT56 IL5RA KHDRBS2 L3MBTL1 LRRK1 MROH9 MYH14 NRAP PCDHA1 PCDHA5 PIGA PLAC1 PRICKLE3 PTPRN2 RPSA SDK1 SHCBP1L SLC10A7 SLC37A1 SLC9C1 SYNPO THADA TIMD4 TLR1 TMEM132C TRIM26 USP20 VSX1

Column: pgen.1008601.s014.xlsx-P4__neg_rho_Gain-Unnamed_2; pgen.1008601.s014.xlsx-P4__neg_rho_Gain-Unnamed_10
Genes (45): ABCA3 ABCC12 ABCD4 ADARB2 AFF2 ARHGAP10 ARHGEF10 ARHGEF12 BPIFA2 CACNA1C CACNA2D1 DNAH9 DPP10 EBAG9 EP400 FSHR GUCY2F HLA-DPA1 HMGXB4 IFT56 IL5RA LGI1 MROH9 MYH14 NBEA NELL2 NRAP NSDHL PALLD PCDHA1 POLR1A PTPRN2 RIPK1 RPTOR SEZ6L SFT2D2 SLC10A7 SLC8A1 SNTG1 TENM2 THADA TMBIM4 TMEM67 TRPV1 USP20

Column: pgen.1008601.s014.xlsx-P4_neg_rho_loss-Unnamed_2; pgen.1008601.s014.xlsx-P4_neg_rho_loss-Unnamed_10
Genes (34): AKAP13 ANPEP BEX5 CHN1 COX7B2 CSMD1 DNAH3 DYNC1LI1 EXD3 FGD4 GMDS HTRA1 INPP5A IQSEC3 KIAA0825 KIRREL3 LPCAT1 MAGEA8 MAML2 MBTPS2 MOB4 MYT1L NALCN NEURL1 PITRM1 PLEC PNCK PPM1D RGS7 RPS6KA3 SELENBP1 SUMF1 TMEM243 UBR1

Column: pgen.1008601.s014.xlsx-P4_neg_rho_loss-Unnamed_4
Genes (21): ANPEP COX7B2 CSMD1 DYNC1LI1 EXD3 FGD4 GMDS HTRA1 INPP5A LPCAT1 MAML2 MBTPS2 MYT1L NALCN NEURL1 PITRM1 PPM1D RGS7 RPS6KA3 SELENBP1 UBR1

Column: pgen.1008601.s014.xlsx-P4__Pos_rho_Loss-Unnamed_2; pgen.1008601.s014.xlsx-P4__Pos_rho_Loss-Unnamed_10
Genes (47): AMBRA1 APPL1 C5orf47 CCDC85C CELF1 CELF2 CHN1 CLHC1 CNTNAP2 CSMD1 DNAH3 ESR2 EXOC4 FNDC3B HPS1 HRH4 INO80D IQSEC3 ISL2 KIRREL3 MECOM MTTP MYH2 NALCN NEURL1 NOVA1 NR3C2 NRXN1 PEX5L PLEC PLEKHM3 PRKD3 RGS7 RUNX1 SLFN5 SRRM1 ST7L STX2 TBC1D16 TMCC2 TRHDE TRIM10 UBR1 USP13 XPO1 YTHDC2 ZC3HC1

Column: pgen.1008601.s014.xlsx-P4__Pos_rho_Loss-Unnamed_4
Genes (27): AMBRA1 APPL1 C5orf47 CCDC85C CNTNAP2 CSMD1 ESR2 EXOC4 INO80D ISL2 MTTP NALCN NEURL1 PEX5L PLEKHM3 PRKD3 RGS7 SLFN5 SRRM1 TBC1D16 TMCC2 TRHDE UBR1 USP13 XPO1 YTHDC2 ZC3HC1

Column: pgen.1008601.s014.xlsx-E_P_neg_rho_gain-Unnamed_2; pgen.1008601.s014.xlsx-E_P_neg_rho_gain-Unnamed_10
Genes (23): CACNA1E CHD5 CTNNA3 DCHS2 EFR3B GABRA5 GRIN2D LRCH3 MRPS9 MXI1 ORC4 PAPOLA PCDHA9 PDE4D PHACTR1 PIK3C3 RPS29 RUNX2 SAMD13 SLC20A1 SMC4 SRGAP1 ZNF280D

Column: pgen.1008601.s014.xlsx-E_P_neg_rho_Loss-Unnamed_2; pgen.1008601.s014.xlsx-E_P_neg_rho_Loss-Unnamed_10
Genes (73): ALG6 ANGPTL3 ANK2 AP1G1 ARAF BRF1 C6 CAV1 CCDC181 CERKL CERS6 CMSS1 CSMD1 DNAH12 DOCK7 DPP10 DYNLT3 EPHX3 FANK1 FMN1 GABPB1 HCCS HDIP1 HLA-DPA1 INPP5A JPH1 KCNQ1 KIAA0825 KIF27 KLHL2 LMO3 MCF2 MECOM MYH13 MYT1L NEK10 NRK PAX6 PCDHA2 PIK3C3 PITX1 PIWIL1 PLAGL1 POLR2G PSEN1 PTBP3 RHOT1 RMDN3 SAGE1 SDK1 SHTN1 SLC5A10 SLC5A12 SNAP91 SNX12 SRBD1 SUMF2 SUZ12 TBC1D1 TBC1D4 TCF3 TMEM108 TMEM232 TMEM79 TOLLIP TOX2 TPX2 TRIM27 UBR2 VCL WASHC4 XG YEATS4

Column: pgen.1008601.s014.xlsx-E_P_Pos_rho_gain-Unnamed_2; pgen.1008601.s014.xlsx-E_P_Pos_rho_gain-Unnamed_10
Genes (23): ARG2 ATP8A2 CACNA1E CACNA2D3 CARF CCDC138 CREM CTNNA3 DPP10 EFR3B EPB42 GABRA5 KCNQ5 PCDHA1 PCDHA10 PCDHA2 PCDHA5 PIK3C3 PTBP3 RIPK1 SAMD13 SLITRK6 SUPT3H

Column: pgen.1008601.s014.xlsx-E_P_Pos_rho_Loss-Unnamed_2; pgen.1008601.s014.xlsx-E_P_Pos_rho_Loss-Unnamed_10
Genes (67): ABCA8 ANXA4 BCL2 BIN1 CALCR CAP2 CASZ1 CCNT1 CDC73 CERKL CSMD1 DAOA DLGAP1 DMTF1 ELFN2 EPHX3 ESR1 ESRRG FAM120C FAM135B HLTF KCNMB3 KCNQ1 KIF27 LDOC1 MAT2B MC4R MECOM MFSD1 MYH13 NEK10 NRK OIT3 PC PCDHGA11 PCDHGA12 PCDHGB2 PCDHGB7 PHACTR1 PIK3C3 PITX1 PIWIL1 PLXNC1 POTEE PRKD3 PRKG1 RBM46 RCOR1 RMDN3 RSBN1 RSL24D1 SAV1 SCMH1 SLC25A3 SLC30A7 SNAP91 SOX5 SRBD1 TCF3 TFDP1 TMEM169 TNFRSF4 TOP2B TRA2B UBR2 WDR27 YEATS4

Column: pgen.1008601.s014.xlsx-E_P_Pos_rho_Loss-Unnamed_4
Genes (38): ABCA8 ANXA4 BCL2 CAP2 CCNT1 CDC73 CSMD1 ELFN2 ESR1 FAM135B KIF27 LDOC1 MAT2B MECOM MYH13 NEK10 OIT3 PHACTR1 PIK3C3 PITX1 PIWIL1 PLXNC1 POTEE PRKD3 RBM46 RCOR1 RMDN3 RSBN1 RSL24D1 SAV1 SOX5 SRBD1 TNFRSF4 TOP2B TRA2B UBR2 WDR27 YEATS4
